Paper: PMC12173267
Gene lists read by software from the paper's tables and supplementary files (Rummagene). Names were converted to human gene symbols, whatever the organism studied; row order is not kept.

Column: medi-104-e42729.nxml-Table_1-Drug_class
Genes (17): TFRC, TFR2, FXN, TF, HBB, POLB, FTL, HBA1, AHSP, SLC11A2, NEIL1, HDAC8, EGLN1, FTH1, CP, NEIL2, FEN1

Column: medi-104-e42729.nxml-Table_3-Unnamed_0
Genes (9): TFR2, NEIL1, FTH1, POLB, ITGB3, TFRC, HBA1, FEN1, EGLN1
